Gene lists read by software from the paper's tables and supplementary files (Rummagene). Names were converted to human gene symbols, whatever the organism studied; row order is not kept.

Genes (897): RAP1GAP2, PDZRN4, MAGEB16, CCL25, UNC13C, ADGRB1, JPH2, COL18A1, APTX, NPHS1, SETD7, DLGAP4, CCDC185, PAX3, NLRP1, CD40, SHISA6, UBE2D2, AGRN, GALNT13, GRAP2, SLC35F1, ACAP2, TBCEL, COL11A1, CPA6, C4BPA, MECOM, ENAH, ABLIM3, SNTG2, TGIF2LX, FAM171A1, SEC16B, SLC26A4, CD53, GABRB1, ST6GAL2, CR1L, GDPD4, ECPAS, ARHGAP21, CHST15, DSCAML1, CRISPLD1, MAD1L1, GPC6, MEI4, UBE2D3, MALRD1, BRDT, RESP18, PSG3, TAOK3, OSTN, PPP1R3A, PPL, RPL24, TMSB4Y, MSRB3, NFATC1, CTPS2, DYNC2LI1, GLIS3, PRAMEF20, DIS3L2, HRH2, IQCF1, SPNS3, MMP16, LINGO2, CTNNA3, BPIFB4, POTEJ, ZNF658, TOX2, CDH5, LOC105378947, ZNF556, ABHD16B, GRSF1, CBLIF, EIF5A2, TRIM61, ABCA3, FLRT2, CCN3, GALNT17, PDGFD, SHROOM3, GRK5, PKP3, DRD1, GAS7, RGS10, S1PR5, DPP6, NTSR1, MSRA, CDH8, RPS6KA2, GFRA1, MB21D2, NMRK2, UGT2B28, POLH, STXBP6, CCDC175, NKAIN2, SAP18, ARHGAP42, HYDIN, RAB11FIP5, VANGL1, TRIB2, NTM, PPP1R16B, OGDHL, ABR, WDR27, ARID1A, DPF1, PRRG3, ROBO2, EPHA7, DPYSL4, FRMD1, NECTIN2, SPAG16, ITGA7, MAGEB10, AGO2, BMX, SOWAHC, PSG8, GPR32, ASTN2, CNTNAP5, LOC102723971, CLDN17, SLC35F3, TACR3, OR7A10, CCDC80, GABARAPL1, FAM90A10, SMLR1, OR52B4, RGS7BP, ATF7IP, TBC1D22A, GRXCR1, WDR44, KITLG, DHFR2, HPSE2, AUTS2, ITGA8, MGAT4C, FBP1, SHC2, ADAMTSL1, GAS1, TBR1, TLN2, TLX3, CPNE8, SLC7A1, EXT1, HLX, ELFN2, BCL11B, SFRP1, ZNF461, CELSR1, ASPG, GLT1D1, DYM, STK32C, FMN1, ZNF536, COL12A1, NFIB, C1QC, PEPD, ZNF469, CSMD1, GVQW3, PCDH19, SARDH, ZNF596, BAIAP2L2, DMRT3, DGKG, NRN1, CWF19L1, GPM6B, ARMCX2, TNFRSF11A, ANKRD30BL, ISL2, SAMTOR, TAFA5, TBCE, SHISA9, CYP4F3, PLCB1, ZNF630, LMX1A, EN1, ZHX1-C8orf76, NOC4L, NXN, TSEN2, FBXL7, MACF1, CRPPA, FAM240A, OLFM1, UFC1, PAX7, AR, STAG1, SLC60A2, EFCAB6, LRRTM4, SBK2, KLHL4, DCC, ADM2, RND3, DNAH14, GP9, HCN1, TDRD3, USPL1, GABRA6, RERE, PSMD12, TGFBR3, RBL2, ZEB2, TMEM132E, LRP1B, RGS7, STAB1, TMC1, CDH13, NBDY, PCDH9, SH3GL3, KALRN, LOC102724023, RSU1, KCNK10, CNTLN, TBC1D8, POTEB3, MEIS3, ASCL4, ALG1L2, EBF2, CAPN8, TENM1, RIMS3, ST6GALNAC3, XAGE2, MYT1L, TMEM158, PASD1, ARID1B, POF1B, CCDC158, ANKRD33B, LOXL4, BIRC6, TMEM132C, ASXL3, MAG, SLC25A48, CDH19, PABPC5, URB2, PTPRQ, DMD, PRPS2, ANKS1B, KCNAB2, UNC5B, DOK7, RIMBP2, ZFAT, ATP1A3, EIF5, SLIT3, NEXMIF, ZFP90, AKAIN1, TEX29, SEMA6D, TENT5D, TBX15, HDAC4, VCX3B, ACTR3B, PLCL1, SLC13A1, GRM7, CENPVL3, NLRP8, CTNNA2, PDE1C, CALN1, GDF6, TTC34, TMTC2, CCDC42, PID1, CTSB, AHDC1, INHBB, TPSD1, PRKN, TRPV6, SPTBN5, CRY1, RAI2, LDLRAD4, SH3TC1, OSBPL10, KIF1C, GMPR, CNTN6, HMGCS2, ATP2B2, TBX22, CACNA1I, NEGR1, OR3A2, KCNV1, FNBP1L, DENND2A, EIF4H, CPXM1, NXPE1, C1QTNF8, CHD5, MSANTD4, AHNAK2, SP8, CCDC71L, PLPP1, KLHL1, MAGI1, ENTPD8, FCN2, PDE4B, NAALADL2, COL19A1, CDH23, SCUBE1, TDRD15, KCNT1, CDCA7L, LRP8, FAM47B, TPGS1, NLGN4Y, KIF22, TBL1Y, RBM43, CACNA1H, CERS6, FXYD6-FXYD2, GALNT9, JAKMIP3, CCBE1, LIG4, CNKSR3, ITPR2, H1-0, C8orf34, ZNF711, AMER1, MMP26, DGCR8, SLC39A11, EMB, ERBB4, ABCA13, FREM1, RGS6, GNG8, CHST3, ARK2N, PRELID2, VPS33B, HMGA2, UBE2V2, ETS1, ADGRE1, SLC44A5, TCERG1L, PTBP3, SLC12A5, MAMLD1, HTR1F, ARHGAP15, KATNAL2, MYH14, QTMAN, DENR, PDE4D, ST6GALNAC5, MYOM2, REC114, CSMD2, IL16, SPANXN1, PLCG2, RGPD3, CSNK1G2, COMMD6, SYT14, FAM110C, CCDC187, EGLN3, SOX3, FOXP2, HPCAL1, PCLO, NETO1, ERICH1, LARGE1, RPL10L, NALCN, MXRA8, ADAMTS4, ELOVL7, DSCAM, KLK5, CPXCR1, KCNH5, PRDM9, RARB, COL9A3, MTDH, CNBD1, LDB2, CPED1, IQSEC1, GALNTL6, KCTD8, RPRM, SPATA19, SCARF2, QSOX2, ANO3, CTAG2, RBFOX3, ADAMTS17, FOXO6, RPS10-NUDT3, KRTDAP, NT5C1A, DDX3X, SLC29A4, TBX3, CAMTA1, SSR1, NKD1, MROH5, CNTN3, TRPM1, COMMD7, BCOR, SLC47A2, ACSL4, IGSF5, HSPA12A, COL5A3, GNAZ, DOCK3, OBSCN, LRAT, BSPH1, DYRK4, PLEKHA6, EVC2, DAB1, KCNC2, CWC22, MOB3A, CNTN4, TLK1, GPR26, PCDH15, JAK1, GRM3, LRP6, SYNDIG1, LSAMP, FCHO2, MGAT5B, ARSJ, DLG2, FAM53A, ZNF233, S1PR4, HAS2, KLHL13, NAV3, BATF, KRTAP5-11, UBE2L6, ZNRF4, CPLX1, ZNF705A, MARCHF4, KAZN, PARD3, C1QL2, DRC4, ZBBX, NME1, VAV2, SNAP91, SAMD5, SRSF6, TCFL5, ABCB10, VWA5B1, OLFM2, RBFOX1, TSKS, MDGA2, SMPD1, SLITRK1, ASB18, GPT2, PXDNL, BIN1, CHPT1, DTNA, PHF24, MEF2C, PTPRN2, GRIN3B, GSN, SLCO4C1, USP40, LOC112268044, AREG, PEAK1, TSHZ3, NPIPA7, GALNS, ABCG1, FANCC, VRK2, PRDM16, SMYD3, GSG1L, HCK, CIMIP4, PRLHR, F13A1, TRIM5, NTN1, XIRP2, EFR3B, DPP10, IL36R, STARD13, CADM2, ACTRT2, NYAP2, TSC1, GALR1, ELF2, SIX1, CUX1, CDC42EP1, DNAJB6, NRXN3, SGIP1, GEMIN8, LCN10, EPHA3, KIAA1671, MCF2L, MAPKAP1, LMTK1, CLYBL, AGTRAP, OLA1, PI4KA, NUCB1, PODXL, RAP2B, RNF17, SLC25A36, CELF4, SCARA5, NPPB, NFIC, ZMAT4, SHANK3, OR2Y1, MRPL15, ANTXR2, ZFHX3, ATP9A, SNTG1, SMIM29, TAFA1, CRACDL, MSLN, BEND2, SPIN2B, MS4A4A, KCNH8, OR4N2, EML6, GNB1L, CA8, TINCR, PNPLA7, EFNB1, SCML2, KCNH1, C14orf39, ACSF3, ADAMTS2, TXNL4A, PLK2, PPDPFL, IL40, TRPC3, AVL9, SEZ6L, TBX21, IP6K1, GABRA3, CERS4, CCL26, COL4A4, GATA3, TKTL1, TTLL11, LRRC3B, ROCK1, HECW1, EOMES, SPCS3, AGBL1, MED10, DCLK1, TNFRSF19, PCSK5, ADCY2, SORCS1, OSR2, PRKG1, IDH3A, CREG2, EPHA10, CACHD1, ADGRD1, CYP2W1, LHX3, TMEM154, FARP1, CDH6, KANK1, JPH3, SPANXB1, C9orf72, RUVBL1, CYTL1, SLC30A9, TNS3, PIK3R5, ANAPC5, GPC3, SDK1, LRRC4C, GRM8, GINM1, ADAMTS10, VWF, ZSWIM6, OR8K5, MTAP, TMEM163, CMIP, SASH1, WDFY3, ARHGEF10L, DENND5A, TSPAN18, EDA, MUC5AC, EPHA6, PDE10A, DACH1, DENND6B, PPP1R14D, TESMIN, DMRT1, TRPS1, KCND2, FRMD4B, CT83, PRDM11, GYS1, VTI1A, ACKR3, MTUS2, CYTH4, DRC8, TFF3, TIAM2, TMEM250, SPTY2D1, CARD9, ERC2, MLLT1, VWC2, PCSK2, BOLL, LBP, COL5A1, DISC1, THSD7B, IL7R, FSTL5, ELMOD1, TASL, RFPL1, DCAF12L2, ZNF618, AMPH, ZDHHC11, GRIN2A, ATAD5, SLC6A12, NEURL3, EPM2A, CNTNAP3, TECRL, CCDC112, UMODL1, ZNF98, GRIK2, SLIT2, ILDR2, GP1BB, ZSWIM4, PRR20A, GLI2, ZSCAN18, RASSF9, POLQ, CAVIN3, TWIST2, HHEX, CDH12, MAP3K7, SIGLEC8, CD1D, NBEA, H1-7, HAPLN2, EYS, DOC2B, PCDH11Y, CAMK2G, OMA1, PLXND1, IGLON5, BICD1, AQR, OLFM4, CDHR2, USP9X, AMELY, KCNJ2, MAB21L4, RAG1, ADAP1, CCDC169-SOHLH2, ZFYVE1, ZDHHC14, OR9K2, LY6L, DOCK4, SIGLEC15, ADAMTS1, LDOC1, PDGFA, MT1HL1, SYT4, MAP3K19, ERBIN, VSTM2A, POM121L12, CHMP6, DNASE1, PHETA2, PBX4, ZNF267, YTHDC1, FRMPD4, PLD6, PAGE4, LY6H, DOK6, ERG, HSFY2, EBF1, SAMD12, SBSPON, TEX101, FIGNL2, CACNG8, DDI2, CDH20, GABRB3, DCAF12L1, RASD2, BCHE, TAFA4, OR5F1, HECW2, TPK1, FNDC11, PRR20E, USP11, CBFA2T3, OR2L3, KCNK2, CRISP2, ZMYND15, FHIT, GFRA2, CACNA2D1, CNNM2, PCSK1N, SORL1, MSANTD3-TMEFF1, OR51B5, KIAA0513, MYO1B, NDST4, TCF7L1, H2BC1, FGF14, NPTX2, HS3ST4, GREM2, KIAA1217, HOMER2, EBF3, NPFFR2, ALG10, DNAH5, PRSS55, XKR6, GALNT16, NEK6, ZNF853, PPM1H, MUSK, CACNA1E, TENM2, SLFN11, OR2L13, AKAP7, PTPRS, ZBTB43, KIF2A, GABRG3, ZNF804B, CELF2, NAF1, PTBP2, OR52N5, BRD3, EXTL2, OR4C46, WNT7B, ZNF716, COL6A2, SYT10, MN1, PTPRT
Column: 13293_2025_712_MOESM2_ESM.xlsx-20_Placenta_Male_DMRs-geneSymbol

Genes (302): EHD2, FZD9, KCNG2, SH3PXD2A, KLHL25, MISP, LMO3, U2AF2, ADGRB1, EEIG1, CABP7, EIF3H, CST7, CBFA2T3, CPXM2, SQOR, KIF26A, SBK3, MKNK1, MANF, PRDM9, GSC, PRKCA, TCF3, ZCCHC18, COL8A2, IGF2, ADGRL1, PREX1, ARHGAP45, RASGRP4, ADGRE5, PALLD, POMC, BCAS3, ARHGAP20, NLRP1, MPPED2, DCLK1, GAS1, CLDN23, WDR27, LMTK3, ABCG1, ATP2B2, IPO8, ENOSF1, NDN, HDIP1, SLC2A1, SIRPA, LRRC74A, PLXNA4, EPHX1, LHX2, GPATCH1, CBX7, ADGRD1, GID8, WNT9A, NTRK3, HTR3B, SLC8B1, SHE, GNA12, SPESP1, CYTIP, QPRT, ERCC6L2, HSF5, CACNG2, NCBP3, GJD4, CDC42BPB, NKD1, BTNL8, XKR6, ARHGAP26, RBM47, NFRKB, MED13L, CTIF, DIAPH3, ZNF563, CIT, CAMKK1, SDK1, AGAP1, TMTC4, PAX6, C1QTNF8, STON2, LDLRAD3, AJAP1, ZMYND8, ARK2C, RAPGEF1, GJD3, C5AR2, NOL3, PIP5KL1, RHOBTB2, NAT16, CCND3, SYP, RNF24, TSPAN18, FUT1, LPIN1, TNK2, FBXW11, OR1J2, CHRNA2, ITGB2, CARM1, GDF10, UTP6, HOXA3, OTOF, FGFR1, PLEKHA7, TMEM86B, TMEM184A, TMEM132E, DNAH9, DHRS3, CAMTA1, LYZL1, LRRC14B, CAMK2G, EGFLAM, ATP5MF-PTCD1, TRIM71, IGDCC3, FBRSL1, RNGTT, SMIM38, ATXN1, MYO5A, TCF4, PAX5, BCOR, HRH2, UBE2O, MACIR, OPRD1, PLD5, HBEGF, LRRIQ1, GNAO1, HDAC11, SEC61G, TSLP, TAFA5, MICAL2, CADM3, RIMBP2, KCTD14, ATP13A5, ROR1, FLNA, CDH22, ME3, MCF2L, ST6GALNAC1, PPARGC1A, DKK3, KCNG4, AMT, ADAM12, YIPF6, IL6R, DIP2C, PAQR8, LRRC71, DAB2IP, GRIK2, NCOR2, AFF3, PAX7, UTF1, SPACA1, ADGRA3, CNPY1, ANKRD44, CYP26C1, BPIFA2, TLE2, ZNF714, SLC17A6, PRKAG2, CYB5B, MARCHF6, MAP7D2, MCM3AP, ARSG, HECW1, CDIN1, DCANP1, SYT3, ADGRG1, DACT2, BARD1, PCDHGB1, IQSEC1, BATF, TYROBP, SLC1A2, CLDN4, PRTFDC1, USP11, MPPED1, MAP3K19, CXCR5, MYCL, PCDHB6, BAIAP2, TMPRSS6, RRAD, LRIT1, MFSD6L, OTX1, FGFR3, TMEM94, ZNF541, LETM2, ADGRA1, TRIOBP, SLC37A3, CACNA1C, PLEKHA2, CTDP1, ACADVL, TRAF2, LYPD6, WNT3A, CUBN, SLC7A5, ZMIZ1, CD8B2, COL1A1, LRP5, MTHFR, SNCB, ISLR, ATP9A, GABRG3, PLPP2, FGF8, CRNKL1, RESF1, IAH1, SLFN12, CSMD1, NOLC1, C1QL2, ZNF407, JAKMIP1, CSF1, MPZL1, HS6ST1, USP6NL, TESC, KIF1A, CHST10, B3GNT6, SPRY4, PTCH1, PIDD1, A4GALT, IRAK1BP1, SFXN1, SGSM2, FUBP3, BRF1, MPO, OSR1, NRG3, CEP170B, CLSTN3, SLC8A2, BHLHA9, SORBS1, ZFHX3, PIK3CG, VAC14, GRIA1, SERPINE2, LINGO1, ENTR1, CBLN2, ADCY5, CLVS1, TEX14, NEURL3, PRR11, KCNQ1, IL2RB, RBFOX3, LEPR, SNX8, PRR5
Column: 13293_2025_712_MOESM2_ESM.xlsx-21_Cortex_SexComb_DMRs-ENSEMBL

Genes (304): LRRC74A, PCDHGB1, SGSM2, SIRPA, CACNG2, RBFOX3, RESF1, SPESP1, NDN, CDC42BPB, DNAH9, SNCB, LRRC14B, ME3, PRR11, EPHX1, MPZL1, XKR6, PAQR8, CYP26C1, GPATCH1, MCM3AP, LINGO1, TMEM132E, SERPINE2, PIK3CG, ISLR, ENOSF1, PALLD, CABP7, SQOR, ABCG1, SDK1, IQSEC1, ARHGAP20, RNF24, BAIAP2, DCLK1, ROR1, CARM1, USP11, ANKRD44, SNX8, ADGRA3, CRNKL1, SLC1A2, TSPAN18, CXCR5, USP6NL, BARD1, BCAS3, BRF1, CNPY1, B3GNT6, AMT, NOLC1, FUT1, ADGRL1, TMTC4, POMC, SORBS1, FUBP3, DIP2C, IAH1, OTOF, DACT2, GRIA1, SPRY4, MICAL2, MAP3K19, MED13L, KCNG2, SLFN12, CBLN2, AJAP1, IL2RB, LRIT1, TRIM71, PLD5, IGF2, LRP5, CACNA1C, BATF, VN1R3, SEC61G, U2AF2, KIF1A, PRTFDC1, ENTR1, LPIN1, MAP7D2, FBRSL1, OR1J2, SYP, CLSTN3, ADGRA1, LYZL1, GSC, IGDCC3, CTDP1, CBX7, PIDD1, TCF3, RBM47, PAX7, RAPGEF1, FGFR1, GID8, RASGRP4, ZNF407, WNT9A, SBK3, HOXA3, HDAC11, DKK3, HS6ST1, TLE2, CLDN23, EGFLAM, BHLHA9, SFXN1, CIT, GNAO1, CLDN4, ADGRD1, PLEKHA2, PAX6, NLRP1, OTX1, A4GALT, LHX2, ADGRG1, CHST10, LMTK3, ERCC6L2, ZNF563, MANF, DAB2IP, NTRK3, MFSD6L, ARHGAP26, AFF3, HSF5, ATP5MF-PTCD1, RIMBP2, LYPD6, PPARGC1A, IL6R, MPPED2, GAS1, SLC7A5, ZMYND8, TYROBP, GNA12, MTHFR, YIPF6, ARK2C, TCF4, NCOR2, BPIFA2, PIP5KL1, PAX5, PLPP2, HRH2, LRRC71, NKD1, HDIP1, UTP6, PRKAG2, FBXW11, C1QTNF8, TMEM94, JAKMIP1, HECW1, MPO, CLVS1, PREX1, IPO8, ATP13A5, ACADVL, PCDHB6, BTNL8, MTCL3, TRIOBP, CD8B2, ARSG, CSMD1, ADCY5, SH3PXD2A, CUBN, ADAM12, SHE, TNK2, CYB5B, ZMIZ1, PRDM9, ARHGAP45, CCND3, GJD3, FZD9, ZCCHC18, AGAP1, CDH22, GJD4, HBEGF, TRAF2, ZNF541, NCBP3, TSLP, RRAD, LETM2, NFRKB, FGF8, TEX14, MKNK1, MYO5A, SLC8A2, NOL3, MACIR, UBE2O, QPRT, UTF1, DIAPH3, MPPED1, C1QL2, NEURL3, CADM3, LMO3, ADGRE5, CAMK2G, KLHL25, STON2, MYCL, GABRG3, TAFA5, EIF3H, WDR27, OPRD1, CTIF, KIF26A, CYTIP, MISP, WNT3A, IRAK1BP1, SLC8B1, SLC2A1, KCNQ1, TMEM86B, COL1A1, PTCH1, FLNA, CEP170B, LDLRAD3, LRRIQ1, PLEKHA7, DCANP1, FGFR3, DHRS3, ST6GALNAC1, ADGRB1, ATXN1, TESC, CSF1, HTR3B, VAC14, EEIG1, NRG3, CPXM2, SPACA1, SLC17A6, CDIN1, CAMKK1, ITGB2, PRKCA, ATP9A, MCF2L, TMPRSS6, CAMTA1, LEPR, GRIK2, ZNF714, CBFA2T3, SYT3, KCNG4, C5AR2, MARCHF6, SLC37A3, KCTD14, TMEM184A, BCOR, ZFHX3, COL8A2, CST7, EHD2, CHRNA2, RHOBTB2, RNGTT, NAT16, SMIM38, PRR5, OSR1, PLXNA4, ATP2B2, GDF10
Column: 13293_2025_712_MOESM2_ESM.xlsx-21_Cortex_SexComb_DMRs-geneSymbol

Genes (692): KIAA2012, ADGRL4, CPT1C, TBCD, IKZF1, CYP26C1, DENND1A, COL5A3, ASB18, CLPTM1, DNAI2, TAS1R2, RAPGEF1, TOX, ANXA2, FGFR4, NUF2, PLXNB1, FCGBP, APOL4, CRTAC1, STK33, LEFTY2, FAM170A, ZNF148, OTOS, CCND3, DOCK9, BNIP5, KIAA1671, DCUN1D2, LIMCH1, ANKRD23, CLDN11, ENOSF1, NMRK2, JARID2, GABRB3, PDS5B, LHX5, LIPC, BPHL, GNAO1, SESTD1, MYH14, GNA11, PKP3, GGA3, CDH17, FILIP1L, MYO16, NDUFA11, BAZ2B, CIAO3, GPR68, GNA12, KMT2D, LRCH1, SND1, FYN, SYNPO, EEIG1, TEX35, ERICH1, ZNF714, MYO7A, PCBP3, ELP6, PALM2AKAP2, CRELD2, PHACTR2, ELMO1, RBM47, MRFAP1L2, DSCAML1, HDAC4, FAM53A, COL5A1, GLI3, SNTA1, TMEM163, CACUL1, KCP, HDAC11, RALYL, RHOA, FBRS, ADGRA2, RBSN, SQOR, CAMTA1, MAST4, FOXL1, OR6B3, MYO15A, PLPP2, AHDC1, KDM4C, NFATC4, CST7, FANK1, ZBTB40, BMAL1, PTER, OVOL1, PANX2, SH3PXD2B, ADAMTSL2, GET4, NHSL3, IFNGR1, HSBP1, PREX1, MITD1, TIMP2, ASPNAT, SLC38A12, SLC6A19, SLC14A2, LHX3, GNL2, ZMIZ1, SPON2, SLF2, RGCC, SMAD2, RPS6KA2, SHISA6, LRP5, FAM178B, MRPL28, DHFR, SLC35D2, GSTM2, ARSI, RAB27A, H3C4, TRPM4, ATP5MJ, BARD1, RMDN3, PAX7, EXOC2, VDR, PLEKHG4B, SACK1F, JAML, PP2D1, CIB1, SLC25A48, SALL1, EEFSEC, ADCY9, ZBTB5, KIF1A, CAP2, CCM2L, LEPROTL1, PLA2G2C, PSMD11, UNC5A, TPSD1, OSBPL5, EMC9, CEP170B, RBFOX1, NKAIN4, CORIN, SIRAL2, SLIT1, ZNF407, ESR2, ADAMTS17, BIN1, SIN3B, DNM2, PPP2R2C, GJD4, VWA3B, AK8, CACNB4, ANKRD62, MACROD1, DLGAP3, ABL2, ATP6V0A1, LLGL2, RIMS1, TNIP1, GAS7, NR1D1, CPSF4L, CACNA1B, CUEDC1, RPA1, SUMF1, USP50, PTTG1IP, SEC61G, AGPAT4, SERINC2, TMEM94, GNA14, NHSL1, CPNE3, AZGP1, DENND2B, LEPR, GNG4, TXNRD2, CASZ1, RNF186, ASTN2, MYOCD, NHERF2, COL23A1, CRMP1, KDR, ARHGEF17, DPP6, SLC2A10, SLC25A23, FGGY, HTRA3, LOC102723475, NUGGC, GNG13, USP30, LAMA1, ZNF536, RAP1GAP2, TIMCC, TSPEAR, KIF26A, PHACTR3, CYB5A, ZNF568, BANP, GID8, SLC6A9, ODF1, TAT, WWP2, CNPY1, KIAA0319L, XYLT1, CDC42EP3, ANAPC10, BCL11A, SPART, ZWINT, ANKRD33B, SLC35D4, SLC24A2, BICRA, POLE, GPX3, UTP6, RELT, SLC7A10, GRHL3, STARD13, SYNGR4, PSAP, AGAP3, EGF, SNX1, SH3GL2, PTPN11, MCM5, POMC, GNAL, CCDC182, GAD2, OTOF, KRTAP10-9, GLIS1, PTPRE, CNNM2, NACC1, MPPED1, GCC1, PHF24, TTLL8, PRKAG2, SERPINA5, FMN2, TBX21, TBC1D22A, ASAP2, CTNND2, FRK, SULF1, SHISA3, SATB2, MLLT3, SECTM1, ASIC1, CALML4, PIP5KL1, IL2RB, IGSF9B, VSX1, TEP1, EBF2, SV2C, RAB19, CALN1, JCAD, ZBTB45, EPHX1, EN2, RCSD1, RBFOX3, LRRC27, MYT1L, ZMAT4, RGS6, AGAP1, MRTFA, KSR1, WFS1, KIF13A, NPVF, NEDD4L, SLC25A15, ST6GAL1, RASAL3, ZNF644, KALRN, BHLHA9, CADM3, TRAK1, CNTN4, PTH2R, TSGA10IP, STARD10, MCPH1, CDCA7L, MTLN, PLA2G6, CTRB1, TMEM45B, DROSHA, PRKCZ, FGF14, KRT77, MICAL3, MC2R, CFAP221, EHMT1, PDZD2, TEX29, NGFR, ALPL, RPL11, CHD6, NKX1-1, LTBP2, ARNT2, DOK6, ARHGEF19, BPNT2, SYNE1, CCT6B, TSHZ2, CR1L, EDEM3, CAMKK1, SIM2, CRELD1, WWOX, CHRM3, ACTL7B, NOVA2, SERAC1, KCNB2, STN1, FOXI1, ATP6V1E1, SLC4A8, BASP1, ATP13A5, CDKN3, SLC9A9, ZFAT, WDFY4, PDILT, USH2A, HK2, SPOCK1, DHRS12, ST6GALNAC1, ENG, SLC1A7, NFIX, ATP2B2, PITPNM2, NCAPG2, IL17C, RHPN1, ABCB9, ABR, COL13A1, GLI2, SLC5A10, GUCD1, FOXK1, LASP1, GPR153, HR, RAB40B, CUL4A, ADCYAP1R1, XKR7, PSD3, LRRC14B, ADARB2, ATP11A, DOCK2, TACC2, RXRA, SS18, EZH1, PKN1, DNAH3, ALG10, FGFRL1, PKHD1, CYTH1, CBFA2T3, ZNRF3, MTPN, ETV3L, SETBP1, TAS2R1, SNU13, MEX3B, PBXIP1, DLGAP1, DGCR8, CACNG2, LRRFIP1, GRK6, MEIOC, GEMIN6, SHISAL1, WDFY2, ZDHHC2, JAG2, HIP1R, PRSS36, DOCK5, ARHGAP31, SH3PXD2A, NME9, CHSY1, SDK1, VAC14, SPON1, CLEC16A, PRDM8, SSBP3, OR56A3, NEBL, PMAIP1, CEP43, EML3, COL1A1, ARHGAP26, ANKS1A, KCTD19, FCGRT, TTYH3, ANAPC7, SMYD3, LRRC47, ADAMTS2, PDE5A, EPB41L4B, SLC45A4, PTBP2, FRMD4A, OBP2B, SUMO2, ATRNL1, CDH13, ANKHD1-EIF4EBP3, RFPL4AL1, ACTL8, DEFB115, AFAP1, PCED1B, ITGA6, KLRK1, CDON, GTF3C1, SLC19A1, CIROZ, CRTC1, METRNL, TEAD4, REST, LAPTM5, PLXNC1, CYB5D2, COL17A1, C1QTNF8, VEGFA, TMED7-TICAM2, ADARB1, MB21D2, ASCC3, JPH3, PACRG, PLCH2, FSHR, CORO1C, HIP1, CDH5, ACKR3, LHFPL6, ETV5, PCBD1, TPTE, PPP2R2D, TENM2, IGDCC3, PLEC, PHF2, ANKRD17, PAX2, GDI2, PHACTR1, LTO1, PMEPA1, ITGB5, RGS7, TRPM8, NELL1, HCN4, GRIK2, OR4A5, LRRC72, AJAP1, RIMBP2, RAB3GAP1, FBXO27, DYNC1I1, BTBD19, SLC4A7, CHMP4C, ADGRE1, ANO6, MARK4, TFAP2C, ADGRB1, STAG1, PLCXD2, MLC1, TGFBR3, TAFA5, SP4, IGF1R, GTF3A, TRAF2, ZFHX3, CDIN1, USP6NL, OASL, CTSZ, NPLOC4, KCNE3, PPP1R13L, ARHGEF6, LARP4B, TSPAN14, CORO1A, GRB10, MEI4, VRTN, DNAJB2, GNG8, PLEKHO2, PRSS27, HMX1, NRG2, APBB1, LELP1, COL4A2, CRYBA4, GSE1, ANKS1B, HTRA1, BCL11B, ARHGAP20, SLC1A3, CTIF, TLE3, NFIC, NTRK3, PLXNA1, UPF1, DPYSL2, ELFN2, KIAA1755, TMEM192, SKI, CELSR1, CYSTM1, TTC33, TTPA, MED13L, KAZN, LRRC71, DUSP7, ARPP21, TUB, ACOT7, PRDM1, UNCX, SHISA9, OR1F1, SKIC3, CSF2RB, WDR17, ACTRT2, SPIB, LOXHD1, LYPD6, DHX8, DTX1, NMT1, RAD23B, ADAM33, ITPR2, RETREG1, NRG1, RIN1, AKAP8, WDR72, BIRC6, HABP4, PRKCB, ENPP6, TBCA, PRKN, KCNG1, MIF4GD, MAL, KCNC4, SMARCD3, STAB2, DNAJC16, MDGA1, ID2, ALPK1, FBXL19, ADGRD2, PRKACB, SMIM38, NPC1, SART1, NEUROG1, TCEA1, STMN4, SLC2A6, SLC36A2, TBC1D24, UBASH3B, GLOD4, DOCK3, GRAMD1B, PLXNA4, POLR2F, RELA, CDCP1, FGFR2, SNX29, APBB1IP, CHST15, ABTB3, HAUS4, EVC2, DNMBP, NPPC, MYL10, FHAD1, RAC2, ATL2, COL22A1, TTLL1
Column: 13293_2025_712_MOESM2_ESM.xlsx-23_Cortex_Male_DMRs-ENSEMBL

Genes (691): GLI2, ANKS1A, UNC5A, SULF1, SNTA1, ITGA6, PLXNC1, DROSHA, GNG4, GRHL3, XKR7, GNG8, POLE, GNA12, DNAJB2, ANAPC7, CLEC16A, MAST4, SEC61G, LRRC27, MEIOC, FANK1, CNNM2, MC2R, ATL2, TBCA, TRAF2, SESTD1, LLGL2, WWOX, NEUROG1, GEMIN6, KIF1A, ACOT7, TIMCC, XYLT1, SLC35D4, ARNT2, CNTN4, GAS7, OASL, TIMP2, NRG1, USP50, TMEM45B, TUB, RFPL4AL1, ADAM33, NRG2, ID2, LIMCH1, FRMD4A, NGFR, PHACTR3, LRRFIP1, CDIN1, ST6GAL1, NELL1, SLC14A2, TMEM94, KCP, ZMAT4, PRKACB, LHX5, AGAP3, JPH3, ZBTB45, AHDC1, MARK4, RHPN1, TTPA, SLF2, METRNL, HABP4, PSD3, VAC14, EHMT1, RAB19, MYO15A, EMC9, NKAIN4, ZNF407, ASB18, PPP1R13L, SACK1F, TSHZ2, FYN, PTPN11, NPC1, FGFRL1, NFIC, LELP1, SYNPO, ZNF148, NPLOC4, GNG13, NFIX, GET4, GJD4, DYNC1I1, LRRC72, PACRG, RIMS1, PP2D1, ASAP2, KCNE3, NFATC4, RMDN3, APBB1IP, ADGRB1, PHF24, STK33, ELFN2, RASAL3, PKP3, SLC5A10, SLC2A6, ANKRD33B, JAG2, CAMKK1, CLDN11, OSBPL5, RPA1, CYTH1, DNAH3, SH3PXD2A, GLOD4, HIP1, ANAPC10, DLGAP3, BIRC6, WDFY2, ENPP6, TTLL8, PTPRE, USP6NL, RAD23B, DHX8, DSCAML1, MB21D2, PRKAG2, RPS6KA2, CAMTA1, MRTFA, CHMP4C, FGFR4, NPVF, SPON1, VSX1, PLEC, RNF186, CHD6, CTNND2, BCL11A, CRTC1, SKI, GTF3A, PITPNM2, GSE1, ARPP21, DOK6, AGAP1, COL13A1, EPHX1, SHISAL1, PTBP2, SPIB, UBASH3B, CTIF, TMEM163, LRP5, PLEKHG4B, ACTL7B, PDS5B, GPX3, PKHD1, CDH17, CHST15, SLC9A9, OTOS, EPB41L4B, FOXI1, LAMA1, KCNC4, KCTD19, DNAJC16, SLC6A9, RHOA, DOCK3, KLRC4-KLRK1, MITD1, HCN4, SHISA9, MIF4GD, KIF26A, ESR2, USP30, TMED7-TICAM2, ASPNAT, ZBTB5, GSTM2, PIP5KL1, TSGA10IP, FGFR2, CDH5, STARD10, PTTG1IP, TAFA5, CACUL1, ARHGAP26, GUCD1, PRSS27, NHSL3, RAB40B, GNA14, EN2, PSAP, CASZ1, CUL4A, CIROZ, AKAP8, ZNF536, BMAL1, KIAA1671, GABRB3, SERINC2, BTBD19, PSMD11, ASCC3, CPNE3, FBXO27, CCM2L, AGPAT4, SLC4A8, ZNF644, ENOSF1, AJAP1, ATP11A, KIAA0319L, IFNGR1, OBP2B, CR1L, ZNRF3, SYNE1, DUSP7, CDC42EP3, PTH2R, CORIN, TEP1, BASP1, RBSN, SMARCD3, STARD13, SIN3B, SNX29, CDH13, RBFOX3, ATP6V0A1, IGDCC3, CRELD1, SETBP1, DENND2B, CEP170B, MRPL28, SLC1A3, COL22A1, SLC45A4, CDON, ODF1, MYH14, PHACTR2, SDK1, SECTM1, CNPY1, ZFHX3, PPP2R2D, FGGY, PRKCZ, NCAPG2, ELP6, ANKS1B, TRPM4, ANKHD1-EIF4EBP3, RIN1, MYOCD, LOC102723475, TCEA1, PBXIP1, SIRAL2, SLC6A19, KALRN, STAB2, HTRA3, VEGFA, ST6GALNAC1, NME9, CTRB1, CACNG2, PCBP3, PRDM8, OR56A3, FCGRT, TEAD4, HK2, ARHGAP31, STMN4, ACTRT2, DEFB115, PDZD2, MDGA1, GLI3, CALN1, FAM53A, ANKRD23, SLC35D2, ADGRA2, DENND1A, NPPC, TBC1D24, FAM170A, DNM2, LASP1, RGCC, COL23A1, SLC7A10, TXNRD2, CFAP221, PRSS36, ZMIZ1, PHF2, RAPGEF1, TFAP2C, PMAIP1, SH3PXD2B, AFAP1, FSHR, ZNF568, EDEM3, SPOCK1, PLA2G2C, ADARB1, SLC36A2, MPPED1, SMAD2, FMN2, SERPINA5, PDILT, VRTN, OR4A5, FRK, TTC33, CALML4, SHISA6, SP4, KSR1, RBFOX1, LYPD6, RAP1GAP2, FOXL1, WDFY4, KAZN, KIAA1755, RPL11, NEDD4L, JAML, SYNGR4, ADCYAP1R1, COL5A1, DHFR, UTP6, ITPR2, FILIP1L, GGA3, JARID2, ZFAT, SERAC1, RIMBP2, ALG10, FBXL19, PANX2, TACC2, TTYH3, CLPTM1, POMC, GDI2, FGF14, CEP43, NOVA2, LARP4B, EBF2, PLXNA4, FOXK1, LTBP2, SART1, TRAK1, TNIP1, ADGRL4, DHRS12, SLC19A1, EEFSEC, DOCK2, LEPR, PLEKHO2, MTLN, REST, SH3GL2, ARSI, DNMBP, SNU13, PMEPA1, SLC1A7, MACROD1, CYB5A, SLC2A10, IL2RB, AK8, ABR, SSBP3, GNA11, CELSR1, MYO16, LTO1, LOXHD1, NMRK2, RXRA, PLCXD2, ERICH1, ATP5MJ, FBRS, PHACTR1, ANKRD62, SKIC3, NEBL, CTSZ, CRYBA4, UNCX, CDCP1, NACC1, CCDC182, PRKN, ZWINT, ENG, SMIM38, TSPAN14, PLA2G6, PLXNA1, TPSD1, GTF3C1, LAPTM5, DTX1, TRPM8, NUGGC, PRKCB, BPHL, BIN1, LOC107985303, ABL2, CBFA2T3, RELT, PLCH2, CACNB4, NMT1, CRMP1, TENM2, SUMO2, SLC4A7, EZH1, ZBTB40, LRRC71, MLLT3, DPP6, CYSTM1, IL17C, WDR72, ADAMTSL2, NUF2, TBC1D22A, SHISA3, HDAC4, HSBP1, KRT77, H3C4, CYB5D2, MAL, ARHGEF6, HTRA1, RBM47, C1QTNF8, CAP2, RCSD1, STN1, TBCD, PCED1B, LRRC47, KCNB2, NR1D1, WWP2, GRIK2, ASIC1, OTOF, MEI4, TEX29, ITGB5, DNAI2, DLGAP1, TMEM192, HIP1R, VDR, CRTAC1, ATP2B2, DGCR8, APOL4, BICRA, CHRM3, ANO6, KRTAP10-9, POLR2F, DOCK5, MYO7A, PPP2R2C, COL17A1, ETV5, RELA, GRB10, COL4A2, FHAD1, GRAMD1B, FAM178B, SND1, SLC25A48, EEIG1, CUEDC1, ZDHHC2, JCAD, ALPL, LEPROTL1, CPT1C, SALL1, MICAL3, COL1A1, MYT1L, DPYSL2, ARHGAP20, ETV3L, TGFBR3, RGS7, MYL10, ADGRD2, LRCH1, GPR68, HR, GCC1, GID8, HDAC11, ARHGEF19, SLC25A15, CDKN3, VWA3B, PRDM1, BPNT2, MEX3B, DOCK9, TAT, OVOL1, RETREG1, GNAO1, SMYD3, EML3, SLC25A23, CCND3, KIF13A, CADM3, RGS6, TLE3, CRELD2, CPSF4L, SPON2, LIPC, PAX2, ANXA2, TEX35, BARD1, TAS1R2, TOX, CHSY1, GAD2, APBB1, ARHGEF17, NTRK3, PKN1, ANKRD17, AZGP1, TAS2R1, KDM4C, BCL11B, EXOC2, SIM2, RAB27A, MLC1, NKX1-1, OR6B3, CACNA1B, CORO1C, WDR17, ALPK1, CYP26C1, SLIT1, IGF1R, BHLHA9, BNIP5, COL5A3, ADCY9, PDE5A, KIAA2012, MCM5, CSF2RB, ABTB3, SLC38A12, MCPH1, PCBD1, HAUS4, EVC2, OR1F1, ADAMTS2, ADARB2, LHFPL6, GPR153, PLPP2, TTLL1, ATP6V1E1, FCGBP, USH2A, SQOR, MTCL3, LHX3, GNAL, RAB3GAP1, ELMO1, MED13L, ASTN2, IGSF9B, ADAMTS17, NHERF2, PTER, ABCB9, GLIS1, WFS1, SV2C, CIAO3, ATRNL1, GRK6, BANP, TPTE, STAG1, DCUN1D2, CST7, SATB2, CIB1, SPART, BAZ2B, PAX7, ACTL8, RAC2, EGF, ACKR3, SLC24A2, KCNG1, IKZF1, NDUFA11, NHSL1, TSPEAR, UPF1, TBX21, CORO1A, CCT6B, GNL2, PREX1, SNX1, CDCA7L, PALM2AKAP2, ADGRE1, SS18, KMT2D, RALYL, LRRC14B, HMX1, KDR, ZNF714, ATP13A5, LEFTY2, PLXNB1
Column: 13293_2025_712_MOESM2_ESM.xlsx-23_Cortex_Male_DMRs-geneSymbol

Paper: PMC12042393 (part 3 of 3)
